Paper: PMC11593610
Source: Rummagene, which extracts columns of genes from supplementary tables. Genes are given as human symbols even where the study used another organism, and not in the table's order.

Column: genes-15-01368.nxml-Table_5-Gene
Genes (7): CACNA1D, CLIC2, GNB5, MYO6, POPDC1, SGO1, TANGO2
